Paper: PMC9611855
Source: Rummagene, which extracts columns of genes from supplementary tables. Genes are given as human symbols even where the study used another organism, and not in the table's order.

Column: AN20758251-14-03-095.nxml--Gene
Caption: the CHRNA3, CHRNA4, CHRNA5, CHRNA7, CHRNA9, CHRNB2, and CHRNB4 genes (primers are listed in **Table**)  The primers used in this studyForwardS18 SSU RNACHRNA3CHRNA4CHRNA5CHRNA7CHRNA9CHRNB2CHRNB4
Genes (6): CHRNB2, CHRNB4, CHRNA3, CHRNA5, CHRNA9, CHRNA7
